Source: Rummagene, which extracts columns of genes from supplementary tables. Genes are given as human symbols even where the study used another organism, and not in the table's order.

Genes (170): AGBL4, AKAP6, ANXA4, AOPEP, ARHGAP10, ARHGAP26, ARMH3, ARNT2, ASAH1, ATXN1, BCAT1, BEST3, BMP2, C1orf185, CACNA1C, CAMK2D, CAND2, CASQ2, CASZ1, CAV1, CDK6, CDKN1A, CELA3B, CEP68, CFL2, CGA, CHRNA1, COG5, CREB5, CRK, CUL4A, CUX2, CYTH1, DGKB, DNAH10, DPF3, EFNA5, EPHA3, ERBB4, EYA4, FAM13B, FAM241A, FBN2, FBRSL1, FBXO32, FGF5, FRMD4B, GATA4, GCOM1, GJA1, GJA5, GMCL1, GNB4, GOPC, GORAB, GOSR2, GTF2I, GYPC, HAND2, HCN4, HIP1R, HSF2, HSPG2, IGF1R, IRF2BPL, KCND3, KCNE5, KCNH2, KCNJ11, KCNJ2, KCNJ5, KCNN2, KCNN3, KCNQ1, KDM1B, KDM3A, KIF3C, KIFAP3, KLHL3, KRR1, LHX3, LRIG1, LRMDA, LRRC74A, MAPT, MBD5, MEX3C, MLLT3, MTSS1, MYH6, MYH7, MYO18B, MYOCD, MYOZ1, NACA, NAV2, NEBL, NEURL1, NKX2-5, NME5, NPPA, NR3C1, NTMT2, NUCKS1, NUDT3, OPN1SW, PAK2, PCM1, PHLDA1, PHLDB2, PITX2, PKP2, PLN, PMVK, POLR2A, PPFIA4, PPP2R3A, PRDM8, PRRX1, PSMB7, PTK2, RBM20, REC114, REEP1, REEP3, RPS2, SCMH1, SCN10A, SCN5A, SH3PXD2A, SIRT1, SLC1A4, SLC24A2, SLC27A6, SLC35F1, SLC9B1, SLIT3, SMAD7, SMIM29, SNRNP27, SNX6, SORL1, SOX5, SPATS2L, SSPN, SUN1, SYNE2, SYNPO2L, TBX3, TBX5, THRB, TLE3, TNFSF12, TTN, TUBA8, UACA, UBE4B, USP3, UST, WDR1, WIPF1, WNT8A, XPO1, XPO7, XXYLT1, YWHAE, ZFHX3, ZNF292, ZNF462, ZPBP2
Column: 40246_2023_Article_498.nxml--Gene_s
Caption: the Functional Annotation of Animal Genomes project (FAANG) [24]; and Earth BioGenomes Project (EBP) [2**5**]  List of common genes associated with atrial fibrillation (AF) and heart failure (HF)SYNPO2LTTNMTSS1SCN5APITX2KLHL3AGAP5

Genes (7): AGAP5, KLHL3, MTSS1, PITX2, SCN5A, SYNPO2L, TTN
Column: 40246_2023_Article_498.nxml--Gene; 40246_2023_Article_498.pdf-25-Gene

Genes (44): AGBL4, ANXA4, C1orf185, CAND2, CASQ2, CASZ1, CELA3B, CEP68, CHRNA1, EPHA3, ERBB4, FRMD4B, GJA5, GMCL1, GORAB, GYPC, HSPG2, KCND3, KCNN3, KDM3A, KIF3C, KIFAP3, LRIG1, MBD5, NPPA, NTMT2, NUCKS1, PHLDB2, PMVK, PPFIA4, PPP2R3A, PRRX1, REEP1, SCMH1, SCN10A, SCN5A, SLC1A4, SNRNP27, SPATS2L, THRB, TTN, UBE4B, WIPF1, XPO1
Column: 40246_2023_Article_498.pdf-1-Gene_s

Genes (47): ARHGAP10, ARHGAP26, ATXN1, CAMK2D, CAV1, CDK6, CDKN1A, CGA, COG5, CREB5, DGKB, EFNA5, EYA4, FAM13B, FAM241A, FBN2, FGF5, GJA1, GNB4, GOPC, GTF2I, HAND2, HSF2, KCNH2, KCNN2, KDM1B, KLHL3, NKX2-5, NME5, NR3C1, NUDT3, OPN1SW, PAK2, PITX2, PLN, PRDM8, SLC27A6, SLC35F1, SLC9B1, SLIT3, SMIM29, SUN1, UST, WDR1, WNT8A, XXYLT1, ZNF292
Column: 40246_2023_Article_498.pdf-2-Gene_s

Genes (41): AOPEP, ARMH3, ASAH1, BCAT1, BEST3, CUX2, DNAH10, FBRSL1, FBXO32, GATA4, HIP1R, KCNJ11, KCNJ5, KCNQ1, KRR1, LHX3, LRMDA, MLLT3, MTSS1, MYOZ1, NACA, NAV2, NEBL, NEURL1, PCM1, PHLDA1, PKP2, PSMB7, PTK2, RBM20, REEP3, SH3PXD2A, SIRT1, SLC24A2, SORL1, SSPN, SYNPO2L, TBX3, TBX5, XPO7, ZNF462
Column: 40246_2023_Article_498.pdf-3-Gene_s

Genes (38): AKAP6, ARNT2, BMP2, CACNA1C, CFL2, CRK, CUL4A, CYTH1, DPF3, GCOM1, GOSR2, HCN4, IGF1R, IRF2BPL, KCNE5, KCNJ2, LRRC74A, MAPT, MEX3C, MYH6, MYH7, MYO18B, MYOCD, POLR2A, REC114, RPS2, SMAD7, SNX6, SOX5, SYNE2, TLE3, TNFSF12, TUBA8, UACA, USP3, YWHAE, ZFHX3, ZPBP2
Column: 40246_2023_Article_498.pdf-4-Gene_s

Genes (24): ABO, ACTN2, AGAP5, ALPK3, ATXN2, BAG3, CDKN1A, CELSR2, FAM241A, FTO, GRK5, HSPB7, KLHL3, LPA, MAP7D1, MMP11, MTSS1, NMB, PITX2, SCN5A, SH2B3, SMAD3, SURF1, TTN
Column: 40246_2023_Article_498.pdf-21-Gene

Paper: PMC10239148
